Source: Rummagene, which extracts columns of genes from supplementary tables. Genes are given as human symbols even where the study used another organism, and not in the table's order.

Genes (12): ACKR2, ARHGEF15, ATP5PF, C5, C6, CD80, CLIC1, F5, GPANK1, HMX1, MAB21L3, TWF1
Column: 42003_2021_2412_MOESM3_ESM.xlsx-Fig_S6-Unnamed_1
Caption: sets were deposited at the Gene Expression Omnibus, NCBI database, with the reference number GSE**1**  Supplementary Data 1

Paper: PMC8292413
